Paper: PMC8518155
Source: Rummagene, which extracts columns of genes from supplementary tables. Genes are given as human symbols even where the study used another organism, and not in the table's order.

Column: 12891_2021_Article_4752.nxml--Gene
Caption: IL10, TNFα, TGFβ1 and MIF, markers for pain: COX2 and PENK, markers for innervation: GAP4**3**  qRT-PCR primer18S rRNAIL1bTNFaIL6IL10TGFb1MIFPGP9.5GAP43COX2 (PTGS2)PENKMMP1MMP9BMP2
Genes (9): IL10, UCHL1, MIF, MMP1, GAP43, BMP2, PENK, IL6, MMP9
